Paper: PMC9535528
Source: Rummagene, which extracts columns of genes from supplementary tables. Genes are given as human symbols even where the study used another organism, and not in the table's order.

Column: nqac171_supplemental_file.docx-1-Cytokines
Caption: **Supplemental Figure 1**  Click here for additional data file
Genes (7): IL10, IL13, IL2, IL4, IL5, IL6, IL7
